Paper: PMC5331905
Gene lists read by software from the paper's tables and supplementary files (Rummagene). Names were converted to human gene symbols, whatever the organism studied; row order is not kept.

Column: v1.xml-Table_3-Gene_symbol
Genes (5): PTH1R RXRA NCOA7 SMAD9 SMAD2
